Gene lists read by software from the paper's tables and supplementary files (Rummagene). Names were converted to human gene symbols, whatever the organism studied; row order is not kept.

Genes (6): FADS3, TMEM258, FADS2, FADS1, MYRF, FEN1
Column: v1.xml-Table_3-Gene

Paper: PMC10804990
